Source: Rummagene, which extracts columns of genes from supplementary tables. Genes are given as human symbols even where the study used another organism, and not in the table's order.

Genes (1076): CRYAB LAYN COL12A1 TLL2 HEXA PLCD4 SDR16C5 TMEM184B PFKFB3 CCDC80 PPM1M GPAT4 RPS24 STEAP1B ZNF669 HSF2BP KBTBD11 SEMA3A MAN2B1 FANCE AKR1C2 CDIN1 MAP7D2 BCAM ME1 RMI1 DUSP14 PADI2 PPIL3 ADGRA3 HNRNPDL GPD1L SH3BGRL FAAH2 TASOR TFAP2C ZBTB47 MREG RPSA NSG1 ARHGEF25 P2RX4 CORO1B GK IL18 LEF1 ADGRB2 EPS8 TSHZ3 JAGN1 TRAK1 ABHD5 DUSP7 TJAP1 ZBTB10 RARS2 FAXC BCS1L KLK5 FAM3C RHOBTB2 SHQ1 RBM15B LAMP3 OCIAD2 GLT8D2 PPP1R3C DCP1A MADD RPS26 IFNK PNMA8A ATP2C2 SLC16A4 FGFR3 TTC7A HHAT KIF1C NQO1 FST TMSB4X S100A8 DLK2 GPRIN1 EVC2 PTPN23 BST2 STX7 YEATS4 MTMR14 MKX SLC38A9 COQ7 XRCC1 FAM149B1 MTG2 NEK11 CXXC5 LTBP2 TMEM115 KRT16 ZNF440 ENGASE TSPAN15 HSPA12A DAB2 GNE DHRS4L2 APMAP ACSL1 ABRACL SOX9 WDTC1 ZMYND8 GDPD5 NFE2L2 TATDN2 TMBIM1 MID1IP1 NHLRC3 CEP250 IGFBP6 EARS2 EPHB2 PDE4DIP SFN RAB3D TNS1 ZC4H2 GSS RNF2 CMKLR2 MTHFD2L CRACR2B SLC38A5 DNM3 PPM1E POMGNT2 MME VASH1 DNM1 PMEPA1 GIPC2 NPRL2 ACP7 INSR ABHD14B PLXND1 RHPN2 CCDC3 GALNS HOXB9 OPN3 EEPD1 NFATC4 SLC22A3 RPSA2 CELSR3 ANKRD65 ELFN2 CFH MSL3B IQSEC1 ADSS2 SBK1 SHROOM4 CFAP44 ANXA6 PDCD4 BIK PTPRU ARSD DNMT3A WNT5A ZBED11 FAIM HOXA11 G6PD RAB15 NUDT11 PLEKHH2 SMARCAL1 MFAP2 CD70 PPP1R3D CDCP1 DHCR24 GREB1 UPK3B EDC3 KLF13 FBXO2 ZNF197 ARG2 WIZ STMN3 TNRC6C HEMK1 CFAP20DC MIMS2 MELTF EDNRA EOGT TMEM237 NKTR NFE2L3 RPL32 CACUL1 TADA3 MCAM PPM1F PDLIM2 LRIG1 RPL27 UQCC1 PCDH1 CIDEB ZNF560 AURKC PPP6C NAA60 RPL39 REEP6 FKBP9 CD74 NLE1 FKBP15 NOMO1 PPP4R4 TRAF1 EIF4A2 CTNS EFNB3 FSD1 DHX30 CXCL17 MRPL46 CARD11 CYB561D2 SLC26A6 GALNT2 PABPC4 KCTD18 PNLIPRP3 LIMCH1 ZW10 SKP2 TMEFF1 UBE2E1 GEM EIF1B MEX3D TJP2 EDN2 KLK1 KRT80 HEXIM1 KYAT3 TRIT1 SEZ6L2 DNAJC12 TPM1 EXTL3 ALDH3A1 SMG6 EYA2 AP3S2 TTYH3 PDE4A MAN2B2 NANOS1 RMDN3 PCDHGA12 POLDIP3 ARL6IP5 DENND6A SDC1 PLCB4 GORASP1 MMP17 KRT14 FAM171A1 AP5S1 F2R PAIP1 SMARCD1 SCCPDH OXTR SULF2 ITGB2 ATP1B3 TSPAN7 PLCG1 STK11IP KANSL3 SNX30 TOM1L2 ITGA6 ANKRD33B SIPA1 FOXL2 PTPRR RABEP2 RAB5A HOXA1 CERS1 CCDC71 C5 XKR9 SORL1 RNASEH2C CPT1C OXSM LZTFL1 ARHGEF3 FAM53B NELFCD KIF3C EPHB6 RYR1 GSTA4 CTNNB1 OSBPL10 PPIC SP140L BHLHE40 C1orf21 CSPG4 ESR1 RNF212 IL32 ECM1 SLC8A1 CAPN3 GRB10 GRAMD2B KCNMA1 NPM1 TNNI3 LMAN2L LRRC3 IPO9 SERPINB7 COL4A2 MYO5B ACO2 RPL14 ZNG1B RPS6KA2 MAP3K1 EIF3CL PRR5L TXNDC16 ZNF266 CPZ F2RL1 RAC2 MMD ADGRL2 SLC31A2 CNTN3 TTC12 ITFG1 RHBDL2 CMTM6 TRAF5 NPAS2 EEF2K METTL6 NPEPPS ARF4 SHROOM3 NSMCE3 OTUB2 TMCC3 CNDP2 PKD1 ORC1 SLC3A2 PPP1R26 CMC1 HOXD11 CHST15 B3GNT3 SMPDL3B AKNA PDGFC TUSC2 ACAA2 DNAH14 DACT1 ARRDC4 MAPK9 MT1E PRKCD GOLT1A NRG1 KRT75 GBP3 NETO2 ANP32A DECR1 CABLES2 TLCD4 DLX3 SEMA3B TCF4 CLNS1A MAPKBP1 CCDC51 ARIH2 TMEM156 IP6K1 ANPEP KPNA3 TGFBR1 SV2A WDR48 CSF1R SREBF1 GLO1 VWDE PLEKHF2 TMEM200A PEAR1 RHOA LHFPL6 EPHX1 ZDHHC3 MAPK8IP3 KRT9 NOA1 PIGT DEPP1 CASTOR1 PALMD HOXC13 DYNLL1 ZNF629 LAMP1 MEGF6 PKP4 RAF1 PCTP CADM1 ETV6 GPHN HTRA1 GPC1 KIF21B LSM3 CDHR1 PXYLP1 ATP12A IMPDH2 IGFBP5 NFIX SPRR1B AAGAB PLEKHO2 UGT1A6 RNF145 PRKCA PSMF1 CTHRC1 TFCP2L1 SPATA2 STX3 MAPT PARD6G ISCA1 IL23A HDAC2 IMPA2 GNG4 GNAS SEC23B UBE2E2 VAC14 VMP1 RMND1 RFK KCTD21 GHDC B4GALT4 BARX2 THUMPD3 KCTD12 DUOX1 C1orf116 ATP6AP2 SLC39A4 NGLY1 ZNF667 NFASC HPS3 ERGIC3 TRAF7 ZNF883 SERPINB13 CLIP2 VPS35L PGPEP1 TERT RBM5 WIPF1 LPAR6 NHERF1 ZNF367 CKMT1B HACL1 ARPC4 KCNS3 GALK2 PARP3 PPA1 IRX5 BRPF1 ATG2A KCTD6 TRAPPC10 PROSER2 ITPR3 NIPAL4 ACTG1 PRPF6 GNL3 APBB1 EIF3C CALHM2 DTX3 CDT1 ZNF488 CRBN NEFH SCAMP5 VMA22 AGR2 DNAAF9 CTSS CEP20 RDH10 MANBAL SLFN11 HSDL1 CCNG1 ARL16 TMEM92 TENT5B SLC6A6 RAB11FIP3 SMIM3 PTK6 QPRT COL22A1 HACD4 SLC44A5 NPTN YAE1 XPC USP4 TMEM65 SFMBT1 SLC12A4 HOXD10 NRIP3 SGSM2 FAM81A SELENOK SLC12A5 MCM7 P3H2 CAB39L RADX NAE1 ADAM19 ACVR2B DCTN6 TEX15 USP19 GPT2 KLK6 AP1M2 AKR1B10 KRT6C NUCB2 DUSP3 NME6 MLX ITPA CA2 ZNF84 SEC22C NSUN6 ZNF717 TJP3 STT3A EFEMP1 BCL9L CLEC2D EREG GCLC TOX2 BDKRB2 SH3BP5 CLDN4 RTTN COG7 STARD7 TIPE3 SPAG4 RAD18 GALC LAMA5 MGAT4A CLU CC2D1B ADGRL1 CCT4 GNAI2 CYBA IL1R1 ARL8B BSPRY HLA-DMA COL8A1 HYAL2 ADAMTSL4 BOK DCP1B TCEAL4 MEIS2 IL20RB CTSF CLDN12 SLC1A4 ARHGEF40 YPEL2 RASIP1 PHACTR2 ELOVL4 LY6K KIAA1143 PCGF6 EPOR PDHB KIAA1549 BCL11B DDB1 NMRK1 UBA2 FABP5 ACSS1 STK10 SPARC INTU GLB1 FAM107B CYTH1 ACVR1 PPP1CC TWF2 SHPK NRP2 NET1 GPX2 PLCD3 RBP1 DSTN RPS4Y1 LAMA1 SLC12A7 BAP1 EMC3 CXCL14 EEF1AKMT2 AKAP12 MORC2 PRSS23 TMC6 RAP1GAP ZNF559 RNF123 APPL1 CLDN11 DOCK6 IFT172 DCPS RPS3A CCDC9B DPH3 TPD52L2 SIRPA RRP9 ABTB2 GMPPB CHPT1 SSBP2 CRTAP RFT1 SYNGR3 KLRG2 CMPK1 RPL29 RPS3 CCDC66 INAVA ELP3 IFNLR1 TTC9 DKK3 OXA1L NDN TWIST1 SYPL1 RMND5B NICOL1 OTULINL KIAA1671 SERPINE2 TLE2 DENND2B TSPAN33 FBXL2 QPCT CBX7 ADRB2 NRP1 RWDD2B PCCA LRPAP1 CC2D2A SMO PEG3 RBM6 TP53I11 KCNMB4 GRIN2A RBPMS INO80D ADAP1 UBA3 DLAT ABCB7 KAZN FAM234A PKM ZNF395 FAR2 NDRG2 FLNC TNPO2 PKN1 SORD NHLH2 AGRN TLR2 MANEAL FAM50A GOLGA8B GRAMD2A BBOX1 GPX3 MFSD2A LRFN3 FMNL1 OLFM2 FBN2 UNC13D C1S ANKEF1 SATB1 FDX1 CCDC90B ARHGAP45 TSPAN9 PRXL2B ANKRD28 CTDSPL ASPNAT RFX7 DYNLL2 N4BP2L1 LTA4H SLC71A2 IGFBP4 EPB41L4A ADGRF4 DNAJA4 AOX1 AREG GATA2 C1orf115 IDH3A WDR6 SLC2A9 CARD16 EPGN TSPAN10 CMTM7 NES CENPQ ZNF704 CCBE1 ATP1B1 UXS1 CYP2S1 NMNAT2 VGLL4 ARMCX2 MICAL3 CYP4V2 NDRG4 CAMTA2 ABITRAM PANK1 CAMK2N1 IL17RD MRC2 BTD FGFBP1 ALDH3B1 RPL15 RALA PCBP4 CAB39 CCDC69 TRIML2 FGF2 EAF1 KANK1 PLCE1 CLXN PPIP5K1 EDEM2 BSCL2 AJUBA MPP2 C4orf46 KRT5 CPAP CRIP2 CDR2L AGTPBP1 TMEM126B NOL4L CRYBG2 VIPAS39 DHX32 DEK TCF7L1 SLC16A5 IVNS1ABP CKMT1A STXBP3 AP4M1 IQCH SORBS3 BPGM SMIM11 LGALS9C SPCS1 PKP1 CPSF1 TCF7 RHBDF2 NATD1 EDEM1 KRT6B GLT8D1 C2CD4C HSD17B2 PPP2R3C RPN2 ALDH4A1 SS18L2 VHL TBPL1 TAF7 NCKIPSD ANKS6 PCDHGB5 FZD10 PPP2R2C TWSG1 STARD5 SCNN1A KCNN4 RNF121 ARMC5 CBX8 NONO CLTCL1 TSPYL2 SLC8A2 NEFL NUDT9 CDCA7L ZNF202 GJA3 SERPINB1 SYVN1 SLC25A13 TMPRSS4 TGM1 INPP5F BRK1 ZMYM1 ABHD6 AGMAT KIAA0930 MAN1A1 NCK2 ZNF525 DYNC1LI1 ICA1 LRRC20 RETREG1 PLEKHA6 DYSF CTSV MPZL1 SCARA3 TCAIM MKRN2 LTBP3 WNT5B IFRD2 TFPI2 DPP4 MFAP5 IDH1 PRSS3 EVPLL CNOT10 CAVIN1 PTTG1IP ARHGAP24 DLG4 SLC46A1 FBLN2 IRX4 SLC25A38 ASCL2 MED18 ZSCAN30 ECM2 HAUS7 MAMDC2 PPP1R21 RHOF MITF OXNAD1 CCDC112 COL5A1 MLH1 CPA4 SLC37A2 ARAP3 CAPN7 ATG7 CYYR1 STRBP BGN VNN1 HIF1A BCO2 WDR45 FUT3 RYBP RGCC DRC8 PAPLN ABLIM2 CNKSR3 NDUFAF3 FLI1 FUZ SCAP RCBTB2 RAB17 EMC7 ATP8B2 GAA VWA1 APEH MESD RNASE7 CGREF1 NSMCE2 FAM20C CERS2 NICN1 ZNF710 SFRP1 DBR1 STEAP3 MYB DNER CERS3 ZNF165 CITED2 UBE2Q2 C8orf58 RPAP1 FUT8 FAM43A SF3B3 CACHD1 NOMO3 STOM LRP10 ALDH1A3 UBE2D1 SERPINB5 B3GALT6 ZNF33B KRT7 RUNDC3A HDHD2 ACTR8 LENG9 PLTP NKIRAS1 CEP76 IER5 SLC7A8 PGM2L1 OXSR1 CASP4 ABCC1 NUAK2 ACTA2 ARL4A MCOLN1 OSBPL6 EED BIRC3 P4HTM ZNF256 UCK1 S100A14 AKR1C1 LACC1 KHDRBS1 TEX2 PLA2R1 LBH UQCRC1 QRICH1 MDM2 RASGRF1 SUCLG2 BTN2A2 PTPRS ENC1 CALML3 XYLT1 RAVER2 IRAK2 NTN1 LRP3 GOLGA7B PELI3 PTER NTM IGFBP2 MDGA1 PTGS1 HIRIP3 MAFB IRAK3 PLXNA2 FZD5 PGS1 STX1A
Column: NIHMS1688779-supplement-Supplementary_Table_S4.xlsx-EMP_Day11_vs_PrEC-symbol
Caption: involved in RNA metabolism, cell death, proliferation, transcription, motility/wounding, and morphogenesis (Supplementary Fig. S1, **Table S4**)

Genes (1106): SORL1 BBOX1 STT3A CLDN4 EXTL3 EVPLL FAM20C ACTA2 DUSP7 N4BP2L1 UBE2E2 ZNF266 RWDD2B CLNS1A RGCC CAB39 PNMA8A PRSS3 UXS1 HSPA12A EEF1A2 TLCD4 GPC1 NATD1 APBB2 NDRG2 CASTOR1 TNS1 BDKRB2 PTGS1 WDR45 CNKSR3 HDHD2 CHML RYR1 IL32 PDE4A TWSG1 IRAK2 RNF123 PDLIM2 NEFL EPOR SMARCC1 SEC22C PABPC4 CHRNB1 ZNF710 CDCP1 CYB5D1 TATDN2 TUSC2 NCK2 CCDC80 DYNLL2 RTTN STARD5 CCNE2 CDHR1 GRAMD2A PTGES PCTP EIF3CL SEC13 EFNB1 RFX7 SMIM3 RARS2 GREB1 PABPC1L MGAT4A ARHGEF3 GHDC FLNC FST LSM3 SLC38A5 APEH CYBA CLXN ZNG1B CNTN3 OCIAD2 KLF4 HOXA1 IKBKE MED17 MROH6 PTPRR EVC2 ATP1B3 LY6K NTN1 SMARCD1 CKMT1B MESD CTDSPL NFASC DNMT3A APMAP WDFY2 TMEM126B GBP3 PTER ITPA DKK3 COL12A1 KIF15 SPCS1 ACP7 DNAAF9 PLCB4 IFRD2 RPP14 NDUFAF3 TFE3 CSF1R TIPE3 FGFBP1 SIPA1 MTG2 IMPA2 PPP6C PGPEP1 SDR16C5 RFT1 DDX19B ARL8B RPS24 B3GNT3 TMEM200A SEMA3B PEG3 MCAM ZDHHC3 CHPT1 PRKCD AKR1C1 AAGAB STK36 MTHFD2L TRAIP FAM81A OXSR1 MAMDC2 TPD52L2 SLC25A23 STOM S100A14 GALC KCNS3 KRT9 DHX30 REEP6 GPX3 AJUBA COL5A1 ZNF395 RHOBTB2 HSD17B2 CCDC174 LBH DNER RBP1 ARL16 NOMO1 BARX2 GSTA4 GORASP1 EDN1 P3H2 SHPK NOA1 ABHD6 ANKRD28 PITX1 MFSD2A GPHN SCHIP1 GULP1 KRT75 SERPINB5 P2RX4 CCDC146 OXNAD1 KRT14 NSG1 SMPDL3A DCTN6 CMPK1 CAPN7 IL1R1 TRIOBP ZNF561 BTN2A2 DLAT TLR2 PLA2G4C ELMO3 IL17RD TERT SERPINB1 ADGRL2 BHLHE40 INTS6L WNT5B SLC44A5 SLC6A6 TCF7L1 SPEG FAM107B KIF3C IRAK3 XPC SORD CC2D1B FGF2 STAU1 ACVR1 CFAP20DC BCL9L ABRAXAS1 SEMA3A PDE2A PHLPP1 SOX4 MED18 KIAA1143 TFAP2C ASPNAT FHL2 TWF2 PKM SLC16A4 RBM6 IGFBP4 CLDN11 CKAP4 MFAP5 IVNS1ABP CSPG4 OSBPL3 SSBP2 ADAMTSL4 FAM171A1 BRPF1 ITGA6 OBSCN UCK1 TBX3 DNAJA4 RAP1A FBN2 STEAP1B SPATA2 SEMA7A ADGRL1 ZNF219 RRP9 LPAR6 PTPRS IQCH EMC3 PFKFB3 NICN1 CBX7 KYAT3 CFH ZNF880 CACHD1 F8 MAN1A1 ACSS1 STXBP3 TLE2 KCNMA1 ACSL1 IFNK FAM149B1 VHL TASOR KLHDC2 ADGRB2 FANCD2 DENND2B PPARGC1B DYNLL1 IFT172 GOLGA8A GLT8D1 MAPK9 CENPQ BCO2 PI4K2B TTC9 QPRT KHDRBS1 SLC12A4 SS18L1 DIRAS1 C5 FAM3C DALRD3 MAPT DYNC1LI1 KCNMB4 BST2 SCNN1A SP140L RHBDF2 KLF13 RASIP1 TMEFF1 REPS1 BRIP1 FAIM TOX2 UBA3 ZNF256 KLK6 DPP9 GADD45B MED4 RMND1 LMCD1 RPL29 ZC4H2 PRIM1 CMTM7 MANBAL TTYH3 VMP1 UNC13D CPAP MTMR14 KRT80 ANPEP CYB561D2 MRC2 CLU CSRP1 ZNF559 TYW3 PPP4R4 SH3BGRL2 CLTRN PCGF6 GNE TMEM115 KLRG2 LRRC3 BGN IP6K1 PADI2 NQO1 COL7A1 NET1 CCDC69 RNF212 PDZD2 SUPT5H FKBP9 FUT3 EIF3C USP19 REPS2 SCARB1 KRT16 CPA4 PPIL3 RHOA CHST15 PRR3 UBC IMPDH2 SMO TNRC6C DENND6A WIPF1 HSF2BP PPP6R3 FAM53B HACD4 ADAM19 CARD11 HNRNPDL AKNA GJA1 RPL14 GPHRB EED ASCL2 CDR2L ZNF516 CMTM6 EEF2K PCDH1 RNASEH2C DLK2 LRP3 NFATC4 ZNF367 HOXD11 ITGA2 RHOB TPST1 CNDP2 MITF GPD1L SKP2 LIMCH1 HOXA11 ALDH1A3 CYYR1 STEAP3 SORBS3 C1orf198 SLC7A8 PPP2R3C SHQ1 VGLL4 ECM1 GOLGA8B FDX1 CAB39L PDGFB SERPINB13 ZSCAN30 RYBP CYP24A1 CEP250 NIPAL4 NRP1 OLFM2 ALDH3A1 NRIP3 IQSEC1 LACTB2 MYB PIAS4 ANKRD65 TNNI3 NCKIPSD PLCD3 TESMIN CCDC15 ELFN2 MAP3K1 FOXC1 SYT1 RAF1 TENT5B BDKRB1 PIGP TIGD5 HHAT RNF121 SLC41A3 WDTC1 CALHM2 SLC29A2 WDR6 FSD1 EPHB6 BTD SOX9 GRAMD2B ACTG1 WIZ PRR5L PNLIPRP3 IRX4 GALNT2 CRACR2B ZNF704 TCF7 ABCC1 EPHB2 GK VPS35L RHOF ARHGEF4 USP4 PTPN23 SGSM2 CD74 GATA2 CRYAB YWHAQ KCTD6 MAN2B1 LRP10 NCF2 PLEKHA6 OTUB2 SNX14 COQ7 IGFBP6 ADSS2 CERS3 CCDC112 CROT KCTD1 NFE2L2 PEAR1 FUZ CTHRC1 ELOVL4 ARL6IP5 KCNN4 SV2A PPIP5K1 CRIP2 GRB10 ETV6 SLC1A4 NOL4L NREP CTSS LACC1 SFMBT1 TIMP2 ARF4 NUB1 FZR1 CCDC66 CYP4V2 ARSD AURKC KCTD3 PRSS23 SPRR1B TAF7 TIMM21 TWIST1 ESPN TMBIM1 DCP1B PPP1R3C PDCD6IP GDPD5 GATA3 RALA SEC23B AGTPBP1 AREG HOXB9 TRAF1 CNOT10 PLXND1 RHCG RCBTB2 HEMK1 CYP2S1 HLA-DMA MCM7 XYLT1 CUL4B ARPC4 EXOSC10 TMTC4 TBCE PPM1M ARHGAP45 GTF2H4 FZD10 SLC25A4 EXOSC7 DDX50 SLC12A7 MFAP2 MAPKBP1 ANKEF1 SLC25A38 CABLES2 TINAGL1 SDSL LAMP3 FZD5 COG8 MAP7D2 TRAF7 STX1A RHPN2 PDHB CD24 CCNA1 PLCD4 RAB11FIP3 NUDT11 LTBP2 ANKRD33B SOX15 KRT7 MKRN2 PPP1R26 EPN2 DLL1 NPTN RPS6KA2 NPAS2 MORC2 PPIC HAUS7 PLEKHO2 CD70 GSS FBLN2 SCAMP5 TMEM65 TFPI2 AP3S2 ALDH1B1 UQCC1 SDCBP2 ZNF502 EIF1B EPGN MREG PPM1F SUCLG2 GBE1 SLC4A11 UBAP1 DOCK6 ADGRF4 BAHCC1 PCDHGA12 B4GALT4 PPP2CB EYA2 PIM1 FLI1 FMNL1 INSR TCF4 TMSB4X RPL32 ARMCX2 PARP3 SNX30 RCC1L PLCG1 ME1 NDN FUT8 GOLT1A MKKS CCDC71 YEATS4 RFC3 NETO2 C4orf46 TJP2 FAM43A ICA1 GAA HOXD10 CCDC3 CTSF CCND2 PGM2L1 EARS2 PLEKHH2 RAB5A GRIN2A KCTD21 PTPRU ITGB2 PLAA QPCT NKIRAS1 PTPN9 PRELID2 CERS1 ABLIM2 CAMK2N1 ABHD14B RFK GOLGA7B UQCRC1 PTTG1IP POLR3C EEF1AKMT2 SH3BP5 IGFN1 MAPK8IP3 DEK RAC2 STX12 SMURF1 ARHGAP24 SPARC TOM1L2 ZNF84 DUSP14 KRT5 BIRC3 MID1IP1 RADX IGFBP2 ALAS1 CTNNB1 RASGRF1 ACO2 ATP2C2 JAGN1 B3GALT6 INAVA KANK1 CRYBG2 EFNB3 UBE2D1 CXCL14 NSUN6 EPB41L4A GJA3 RBM15B SHROOM3 NUP54 PPP2R2C APPL1 TEX2 CDH3 SDC1 SULF2 LRFN3 CCDC90B SLC25A13 UPK3B PLTP HOXC13 FBXO2 CPSF1 ELP3 ARHGEF16 LRIF1 BOK ORC1 TMEM237 DUS4L TMPRSS4 KCTD12 DLX3 LAMA1 TMEM138 TTC12 NFE2L3 DNAH14 AP5B1 VWDE GPT2 GNAI2 CIDEB TGM1 SLC39A4 CALML3 ZNF667 TADA3 ZNF501 PIGT KIAA0930 NHLH2 IRX5 LTBP3 TJP3 CAPZA2 ZNF416 NDRG4 GPR87 DEPP1 HEXIM1 PXYLP1 CAMTA2 NT5DC1 VNN1 RPSA2 CASP4 DUOX1 CCBE1 ARHGEF40 DPH3 CDIN1 AOX1 NME6 STARD7 PELI3 QRICH1 EPS8 RPSA KRT6B ZNF202 MLH1 ZBTB47 OXSM SERTAD4 BCS1L HIF1A CRAT GGA2 CLCF1 SPAG4 CDC42EP3 BSCL2 NEK11 PLK3 MANEAL TBC1D4 TSPAN9 SLC8A2 SLC16A5 LMAN2L RPL15 PMEPA1 CXCL17 BPGM TMEM156 EDN2 ITPR3 ALDH3B1 USP11 FAR2 RUNDC3A GNL3 COL22A1 KIAA1671 CCDC51 ENC1 WNT5A COL8A1 DNM1 CPZ PCDHGB5 TCAIM P4HTM FMN1 NRG1 MDGA1 FOCAD ALDH4A1 SLC8A1 LRIG1 CDCA7L PKP4 TCEAL4 ZW10 SERPINE2 AP1M2 FGFR3 NEFH VAMP7 ANKS6 VAC14 B4GALT6 DAG1 PKN1 BSPRY DHX32 UBA2 SEZ6L2 ZMYM1 MEIS2 RNF2 OSBPL10 PKD1 RMND5B MT1E TTC7A YAE1 VMA22 RBM5 HMGB3 CEP72 NRP2 NUCB2 SIRPA STK11IP C2CD4C NAE1 TRIML2 SLC26A6 SYVN1 MAFB EOGT CKMT1A HACL1 DYSF COG1 NFIX DDB1 APBB1 SELENOK EFEMP1 PPP1R21 CYTH1 NES DACT1 ZNF717 PDE4DIP ANXA6 NGLY1 ACVR2B ACAA2 MADD CA2 XRCC1 BCAR3 EEPD1 GATA6 ALG13 RPN2 DNM3 KLK1 TEX15 MMD PRKCA GCLC LEF1 XKR9 GNG4 DUSP3 CERS2 CELSR3 OXTR STRBP HAPSTR1 ARRDC4 COMMD5 SCCPDH RETREG1 ARL4A RPAP1 HIP1R TLL2 METTL6 CPT1C ANP32A WDR48 VASH1 TMEM92 SFRP1 C1orf115 MEGF6 RABEP2 CACUL1 CC2D2A PACS1 ECM2 CLDN12 ABCC5 FAXC PGS1 ATG2A CADM1 ZBTB10 SLC12A5 SCARA3 NDUFV3 ACTR8 BAP1 MEX3D PPP1R2 TXNDC16 EDEM2 ABHD5 NHERF1 LGALS9C NTM RNASEH2B PARD6G DTX3 TSPAN10 CDCA4 GLT8D2 APOBEC3B GPRIN1 HOXD9 CARD16 KANSL3 SCAP PALMD TGFBR1 TRAK1 UBE2E1 SLC71A2 DNAJC12 EAF1 NSMCE3 SLC46A1 PTK6 FABP5 LAMP1 EDEM1 PPP1R3D IPO9 KBTBD11 ZFP90 POLDIP3 OSBPL6 NEDD9 PCBP4 FAM50A CNTLN GMPPB KLHL5 RNF24 NHLRC3 SHROOM4 PAIP1 HTRA1 GIPC2 LAYN AKAP12 STX7 AGR2 IGFBP5 TP53I11 ARHGEF25 BCAM ARMC5 CLIP2 NUAK2 RELA SREBF1 NSMCE2 S100A8 GPX2 TMEM42 FANCE PDE5A RMI1 BCL11B RAVER2 MYO5B CRKL SLC22A3 MME ABTB2 SATB1 DLG4 ERGIC3 RAD18 PRICKLE2 FOXL2 ZNF488 RTN2 CYP1B1 MDM2 VWA1 GNAS SBK1 CRBN ARIH2 PDCD4 GBA1 ZNF440 MELTF NMNAT2 EDNRA ZNF560 DAB2 CDT1 MCOLN3 IL18 SETDB1 TSPAN15 NANOS1 ATG7 MUS81 MKX RAB17 IDH3A OTULINL CORO1B F2RL1 IL20RB TFCP2L1 CCT4 HYAL2 ZMYND8 ZNF197 GALNS THUMPD3 TNFRSF25 LRRC20 TMC6 INTU NELFCD PAK6 ISCA1 TJAP1 FAAH2 TFDP2 GLB1 SLFN11 KIF21B NEURL1 MLF1 SPOCK1 DPP4 TSPAN33 CLSTN1 RBPMS BIK RPS26 CXXC5
Column: NIHMS1688779-supplement-Supplementary_Table_S4.xlsx-EMP_Day14_vs_PrEC-symbol
Caption: involved in RNA metabolism, cell death, proliferation, transcription, motility/wounding, and morphogenesis (Supplementary Fig. S1, **Table S4**)

Genes (1618): EXTL3 PTCH1 AKAP12 GRAMD2B SLC4A11 SCAP SDC1 RMND5B OXNAD1 CDCP1 RNF2 SBK1 CDHR1 HDAC2 ARHGEF40 FBXO21 ZNF717 CNKSR3 CEP76 CST3 LCN2 CADM1 CDH3 PRR5L ROBO1 BCL11B VAC14 SNX33 CNNM2 TMEM126B ARL2BP CRTAP SPATA2 ARL8A GALNT2 ZNF595 IL1R1 CCDC174 MEGF6 ZFAND5 GCLC ELP3 LMAN2L CORO7 SERPINB5 GRK2 TERF2 THBS1 TRAM2 LAMB2 ATP1B3 FAM43A IL23A EPB41L4B MARVELD3 RNF212 TFE3 MFSD2A EIF4E3 PTEN LPAR6 OLFM2 ZBTB10 LIAS SLC25A13 CD14 TESMIN PNLIPRP3 MAGED1 NUB1 EFEMP1 SEC61A1 C9orf78 SULT1E1 FOXC1 MLLT11 HOXB9 EFNB3 SMIM11 DLL1 STEAP3 TP53BP2 ARHGAP45 ATG7 NEFL LPAR5 OXSR1 HOXD9 PLK3 CA2 SKIC8 FBXO2 TBPL1 GBP3 LIMK1 CCDC66 RAB3D PTPRR EPS8 TGFBR1 PPIC C5 TJAP1 MMP15 RRAGD GALNT6 FAM50A RAP1A HNRNPDL ACTR8 PGM2 DLG4 DECR1 NDE1 GALNS ALDH3A1 SLC2A11 GAREM1 CTNNB1 SNX2 AKAP1 FAF1 LTBP2 PADI2 ZBED8L P4HTM AP1M2 APBB1 BGN EXOSC7 SH3BGRL MELTF CAPRIN1 PCTP FBF1 PPM1F LGALS9C SEC24B AMBRA1 CPSF1 ZMYND8 TSG101 BRAP HNRNPH3 LIMCH1 PIM1 C1orf115 SOX15 WDTC1 NAA16 SEMA3B PHLDA2 PEG3 PLEKHG6 UBA3 GHDC FAM20C IFT172 PRSS3 TWF2 ZFP36L1 PIP4P1 COL12A1 NSMCE2 ACVR2B SYTL2 ZFP37 RNASE7 MSRB3 SMARCC1 EPHB6 AP3S2 TFDP2 IRX5 ARHGEF16 NFIX PKN1 ZNF880 ZNG1B EDN2 PCDH1 CCDC69 CD46 FAM76B TIMP2 ARMC5 BRPF1 EIF1B MCOLN3 TJP2 RUNX2 TSPAN33 PTTG1IP SUPT5H STRBP MCTP2 TSPAN9 SLC6A6 PLXND1 OTUB2 FOXP4 ARHGEF3 SPEG GATAD1 GNL2 C1S MLH1 S100A8 ASPHD1 ACSS1 GDF15 GPD1L EHHADH NAA20 SLU7 OAS2 GPR87 NPRL2 UBE2Q2 OSBPL10 PLD6 MAP7D2 MAGEE1 ARL6IP5 ARL16 CCNA1 CARD16 SHPK PDZD2 CHST11 SERPINB8 COG2 TMEFF1 WDSUB1 GSTA4 GPRC5C ASB1 CWF19L2 CMC1 ABLIM2 UQCC1 RPSA2 NLE1 PDE4DIP CHST15 SCHIP1 NCK2 ABITRAM FZR1 SMURF1 TCEAL3 RAB15 RYR1 EFNA4 PPA1 CKAP4 SLC46A1 RTCA WDFY2 IRAK3 SPTLC3 NRP2 MFAP2 RDH10 SGSM2 PRSS23 ARSD MIMS2 PARP3 PPIL2 SAMD4A TWSG1 VNN1 DBNDD1 ABCC1 KLK6 CTDSPL DNM3 MED18 XRCC1 PPP1R2B SLC37A2 BBS5 SDSL NFIB EIF3C KRT5 QPRT CTHRC1 SAP30 CMKLR2 BCAM DUSP14 SLC2A9 HECTD3 F2R IL18 FOXL2 VWDE PDE4A WNT5B KRT6C RBSN DCPS GAA RERE TMC6 ITPK1 UQCRC1 GPAT4 BPGM ATP6V0D2 UQCC4 SSBP2 LOXL2 RHOA IGF2BP2 ZNF165 NIPAL4 ADA IL15 MAPK9 CAPZA2 ZNF256 ADAM15 CAMSAP1 EXOSC10 TMEM38B ATP1B1 CPZ STK36 SP140L SMPD4 RABEP2 GPC2 TBCE CDC42SE2 SNX30 DHRS7 SIRPA INSR WIPF1 GTF2H4 CFAP20DC GEM GAB2 PPP1R21 PTGS1 FBN2 ZNF701 HSPA12A PTGES CABLES2 ASAH1 B3GNT3 PRKCD NHLRC3 CHPF TXNDC17 ARL4A DDX55 DKK3 DUOX1 KCTD1 COL4A2 ACTR6 ADGRL1 ALDH3B1 NRG1 MREG RHCG CELSR3 CCDC3 PCSK9 EPOR PRKCA DNAH14 BTBD10 TIPE3 CROT CCDC80 TTF1 PHKB MEIS2 CYP2S1 ADAMTS13 AGRN UPK3B FBXL18 DMAC1 PPP1R3C PDIA5 IDH3A DTX3 UNC93B1 HIF1A IRF2 TMEM41B ZNF251 NUP54 GJB2 KRT9 KBTBD11 TMEM164 CDC42BPG KIAA1549 LY75 RAVER2 MKRN2 TCEAL4 MSL3B TMCC3 EAF1 STAT5B PPFIA3 RICTOR ZHX3 XPC GLT8D2 PTGR3 CYYR1 SUCLG2 PGM2L1 RPL32 NHERF1 SS18L2 HLA-DMA POM121C ZFP90 VGLL4 TUT7 IRAK2 ZNF669 FABP5 RWDD2B CLDN12 MRRF ITFG1 ANKLE1 CHMP7 DHRS4 SDR16C5 PPP1R26 SULF2 GDPD5 SLC1A4 HEMK1 ARG2 ZNF468 PLXNA2 WDR48 IP6K2 ZNF525 BAG1 AKR1B10 HEXA TMEM184B F2RL1 KIF1C NRSN2 EPGN SCEL TAF7 YEATS4 GNL3 DCP1B SNX29 TYW3 MMP2 PGBD5 PDK4 TATDN2 RCBTB2 ZNF354A NCKIPSD TMEM51 NKIRAS1 CCBE1 BHLHE40 TMEM115 RYBP ERGIC3 SREBF1 EDEM1 CSRP1 NELFCD ZNF501 RBPMS MAPT PRKX ARPC4 DCTN1 GATA6 KCNMA1 PTPN23 NEK11 HPS3 KRT14 LRPAP1 RMND1 SERPINE2 PLEKHF2 EPHB2 ZNF549 TMSB4X LRRFIP2 ASPNAT HOXD11 SLC16A4 LAMP3 SH3BGRL2 DRC8 HOXC13 AREG GOLGA4 PPM1E TMEM92 PHLDA1 SLC25A4 PLCE1 SMARCD3 INTS6L RNF19B BOK CALML3 STAT1 EIF3CL QRICH1 CHPT1 PDIK1L BST2 RHOF AKR1C3 DOCK6 MAP3K10 APEH PROCR SHB TOM1L2 PNMA8A FSD1 FST REPS1 MAP3K1 BKGD PPP1R18 MESD OTULINL TNRC6C TTC7A PAN3 MRTFA SORBS3 GALK2 SCARA3 RAB11FIP3 DENND6A FMN1 NET1 MCAM ZNF395 CYB561D2 NFASC DMWD ANKRD13D DVL3 MME HAUS7 CAV1 CACNB3 RABGGTB ANKRD28 CDT1 NEU1 RBP1 LAYN FZD10 CERS3 SH3BP5 MACO1 TNS1 DPH6 QPCT ABCB7 AJUBA LCOR LRFN3 TTYH3 SMO XYLT1 ADGRL2 SSPN CLNS1A ACVR1 ABRACL FAM171A1 CCDC51 ISCA1 KLF16 PPP4R4 STX1A TINAGL1 EFNB1 GIPC2 TTC9 PIAS4 SH2D5 IGFBP6 MCM7 SESTD1 NGLY1 HOXA11 NEFH DLK2 LMBR1L DNAJC18 PCCA DUSP3 LSM3 GLT8D1 WNT7A NECTIN4 NCKAP5 LRRC20 DDB1 SRGAP1 KLK1 MRPL21 EEPD1 MOCS2 RNF223 REEP6 RPAP1 NDN ATP12A IFRD2 RCOR3 ADAT2 COL4A1 TRIM41 TFCP2L1 ISYNA1 TJP3 MAFB PAGR1 KLK7 TAOK2 PRSS22 TMEM200A PPP1CC SMARCA5 MICAL3 PDE12 UBA2 NHLH2 TRAPPC4 ARHGEF25 ALDH1A3 PABPC1L NOL4L SPRR1B TBC1D3F OBSCN DPP4 PPP2R2C USP19 KANK1 TMEM42 ADRB2 CUL4B CITED2 RAB17 SNX27 SYVN1 TWIST1 ECM1 YWHAQ MMD DHX30 ATP5F1C SLC29A3 SLC8A1 METTL6 HHAT KCTD3 CLIP2 HOXD10 ADSS2 CCNYL1 CNDP2 ADAM19 HSF2BP UXS1 VASH1 KRT16 IGFBP4 GGT7 KCNG1 DYSF RPL29 FASTKD2 DVL1 RNF24 CERS2 BCR TCAIM GYG1 ELOVL4 SERAC1 MTHFD2L EXOC1 UBE2E2 AP5S1 ZNF117 EYA2 PSMF1 TNNI3 CAV2 TPM1 IRF5 HID1 CLDND1 AFAP1 NKTR MYO5B NMNAT1 EEF1A2 MLF1 MORC2 ARF4 TBC1D4 RHPN2 EPB41L4A NUAK2 ANP32A FAM234A GNA13 DLX3 DRC4 BSDC1 C8orf58 ITPR3 TTL CYP27B1 HIRIP3 NEURL1 WNT5A CIDEB YPEL2 HMGB3 FGF2 PAIP1 BAP1 PEX1 CD24 PTPRJ GNE TDRD7 LY6K GRIN2A CASP4 COL4A6 KDM4A CDC5L RPL15 KRT7 SPATC1L STXBP3 FAM3C HGS CLEC2D LZTS3 TGM1 ABCC5 LOX SHQ1 ROBO3 KYAT3 C1orf21 DNAAF5 FRMD4A C4orf46 BARX2 GIT2 BRD8 TSPAN7 RRBP1 LEF1 CEP57 PDIA3 PRPF6 NPM1 CAVIN1 DPH3 CACHD1 DHRS4L2 RRP9 AXL CIZ1 ECM2 DEPP1 NFATC4 PTPN3 DPF2 TXNDC16 LAMB1 AOX1 ERBIN PALMD FAXC GAS6 ADGRB2 RPS24 TAF1D ADAP1 ZNF266 FMR1 EREG DSTN SLC12A7 NRIP3 SMC3 SH3PXD2B IQANK1 PINK1 DUSP7 MLX C1orf116 CLTRN MYB MPP2 NES ARID5B MAP3K6 PLXNA3 VHL ATG2A MADD TRAF7 KCTD6 FLNC LTAP1 SERPINB7 RPS3 CHMP3 DDOST ESR1 ZNF639 SCNN1A TFAP2A TMEM106B SFMBT1 TLCD4 TPD52L2 LRWD1 DNAJC12 LETM2 TMEM237 ZNF143 SPATS2L FBLN2 TCF7L1 SPARC PHKA2 BIK LYPD5 THUMPD3 CASC3 CENPQ BTD TXNDC12 ACO2 FCHO1 GNG4 SLC71A2 RMND5A RPS6KA2 AAGAB GORASP1 LRIG1 CRBN CNTN1 BTN2A2 ZNF704 DHDDS HIP1R P2RX4 CD74 GSS LAMP1 KCNN4 DDX24 ZNF2 OXTR RALGPS1 CRTC2 ADARB1 RAB14 HEXIM1 SLFN11 MPZL1 PARD6G SORL1 CRYAB GNAS HOXB7 ZC3H7B CBX8 IVNS1ABP ARRDC2 KDM3A PLTP VAPB VMP1 PFKFB3 AP4M1 COL5A3 CDK2AP1 SORD BIVM STX12 ZSCAN30 PDCD6IP ARL8B RMDN3 PDGFC COQ7 PDLIM2 PACS1 MKX TEX2 CYP1B1 UTP4 SCAMP5 SATB1 ALAS1 SEC23B UGT1A6 CERS1 MAN1A1 INAVA NDRG2 IL17RD ST6GALNAC6 CEP250 PPFIA1 FKBP15 IER5 MKRN1 FADS2 ZDHHC3 CCDC191 CTSV ACP7 GJA1 FGFR3 ENC1 CLDN11 PDE5A LTBP3 CPT1C GOLGA8A RHOT1 IP6K1 ETV6 TLL2 B4GALT4 KHDRBS1 EPSTI1 NDUFA10 BSCL2 GPC1 LARP6 IMPA2 SRR GOLGA8B YBX2 INPP5K RGCC PPIL3 ADGRF4 ANKRD33B PYGB MAN2B2 NICN1 KRT80 PELI3 SMARCD1 CRACR2B ATP5F1A ELFN2 TUSC2 NATD1 KRT75 SELENOK CAMK2G HPS1 ADAMTSL4 TNFAIP2 KIAA1143 GPX3 FZD5 AKNA EDNRA ABHD5 FYB1 COG1 VPS35L DNMT3A DNAJC17 LTB4R CHCHD4 DDX19A KANSL3 CMPK1 SETD2 ZBTB34 AMACR NMNAT2 SPRR2F ITGB2 SNUPN VIPAS39 DUSP10 ZNF350 SERPINB13 CCT4 SCARB1 ZNF710 TRIT1 RNF145 SMPDL3B USP4 ESPN CCDC112 RBM6 TMEM62 RRAS2 SLC22A3 COL22A1 NANOS1 CAPN3 CD70 POLDIP3 DNAAF9 GPR137B ZNF84 SUGT1 MKKS SERPINB1 DLAT SIK1 CCT2 FAM107B DAZAP2 LRCH1 EXT2 BIN3 HMOX1 SLC7A11 MAPKBP1 CCNDBP1 KPNA3 GJA3 RAD18 GPR15LG MAP3K5 PCCB CEP20 PKM MAMDC2 RAP1GAP SLC26A6 SEC22C PCDHGA12 TAF5 DYNC1LI1 SOCS2 AUH ELMO3 NFIL3 CYP4V2 ZNF195 GULP1 SHROOM4 SMPDL3A PPP6C SLC44A5 ZKSCAN4 CKMT1B INTU SERTAD4 C1orf198 HS6ST1 METRNL ZBTB47 PTPRS MAP3K3 TSPAN10 RBBP8 DUS4L BDKRB2 GATA2 GALNT10 ME1 HLA-DQB1 NSG1 MROH6 IFNK DEK KMT2B EVC2 WIZ NUCB2 NDRG4 EPN2 TFAP2C PPP1R14C CXXC5 FAAH2 GRAMD2A CCN1 CLXN ANKEF1 SWT1 ADIPOR1 PLEKHH2 SACM1L PLAUR SPCS1 CNTN3 GALC SCD SF3B3 KLF4 XKR9 PCGF6 DNM2 MANEAL ERBB3 AGR2 UCK1 MGAT4A ASIC1 CYBA RELA NDUFAF3 KLHL21 KLHL29 KMT5B FANCE ATP6AP2 FBXO33 ZW10 FBH1 DNAJA4 BMF ZNF554 NTM ZNF207 EIF4A2 RPL14 ARHGAP24 RPSA FASTKD1 MRPL10 FHL2 UBE2D1 FUT3 SLC39A4 TLR2 ZNF219 GTF2B MANBAL IGFBP2 APBB2 OSBPL3 CXCL16 ABTB2 SPTSSA AMFR CMTM7 NKIRAS2 RBM22 BAG6 KRT23 EARS2 RNF123 TOX2 IGFBP5 TEX15 PDE8A P3H2 MLYCD PDCD4 BSPRY PTPN9 GPX2 LMBRD1 COL17A1 MAN2B1 NANP ZC4H2 RASSF5 RHOBTB2 GM2A BCL7B ZNF443 ZSCAN2 ZNF560 PKD1 CMIP GOLGA7B CTSF MATR3 CNOT10 GCFC2 RALA CREG1 NAE1 TEX264 PTPN12 SETDB1 CSF1R HYAL2 NPEPPS RAD23B KLK8 SOX4 CAMK2N1 RFK SCCPDH KCNS3 NOMO1 ASCL2 HENMT1 ZNF33B PLEKHA6 TRNT1 KRT6B CDKN1A HSDL1 PMEPA1 AGPAT4 COL8A1 UACA TMEM18 KLF13 CCNG1 SLC16A5 PIGT SMARCAL1 SEZ6L2 IRX4 CPA4 CBX7 WDR45 ZNF629 IL20RB RAC2 PCBP4 TMEM156 CAB39L PDE2A MUC20 RNF166 CRIP2 PRCP SLC12A4 RNF38 BAIAP3 TXNIP TSPAN15 VPS26C FGFBP1 CRB3 ZNF227 DNM1 TNFRSF14 HECA RASIP1 HTRA1 SMN1 OXA1L MAT2B ZC3H12A IQSEC1 PLEKHG3 KIAA0930 HDHD2 PTPRU SFN ZNF667 UBAP1 PPM1M UBQLN1 PLCD4 LBH B3GALT6 MT1E FBLN1 FKBP10 PRPF3 MDM2 TLE2 CEP70 CAPN7 PLPP5 MTG2 WDR6 CYB5D1 STOM PRR3 LTA4H NRP1 CFH STX7 TCF4 SKP2 FLI1 CACUL1 KIF3C PGS1 SREBF2 PHETA1 PRMT2IP RHBDF2 OCIAD2 ITPA SEMA7A SOWAHB ICA1 PSAT1 AURKC SIPA1 TMPRSS4 SOCS3 CDR2L WBP2 SPAG4 KIF21B LHFPL6 KLRG2 SLC41A3 ZNF277 PPM1D RADX AGTPBP1 RAPGEF5 RUNDC3A KCTD12 FEZ1 ANKRD65 TRAPPC10 CLK4 APPL1 WIPI2 SLC8A2 ABHD6 ZNF197 SCYL1 TP53I11 BCL9L RBM15B ARIH2 NOMO3 NSMCE3 HOMER2 ACSL1 PKP4 MFAP5 CLTCL1 SETD3 KCNMB4 CRYBG2 TBC1D8 DCP1A DAB2 FAN1 CC2D2A RHBDL2 RPN2 SHROOM2 PHF3 IFNLR1 PLAA PJA1 TNPO3 ARAP3 PEAR1 RAB5A ATG9B VAMP7 ACAA2 SMAP2 TARS1 PHACTR2 CXCL14 MRC2 ELF3 COL7A1 WDR73 EHMT2 SOX9 BNC1 NPTN MTMR14 KLF11 STX3 MID1IP1 FAIM SERF2 CLU PTER FUZ PANK1 N4BP2L1 FMNL1 APOBEC3B NR1D2 NCOA1 PABPC4 CARD11 ARAP2 FGFR1OP2 TADA3 EOGT ADGRA3 GPHN MOSPD1 STT3A SHC1 DDX50 PXYLP1 ALG13 ZNF559 HSD17B2 SFRP1 PCDHGB5 DPP9 MITF PLEKHO2 NTN1 INO80D CKMT1A ZNF230 PITPNM2 POLR1D NSUN6 CORO1B MED20 ATG14 PLEC GOLT1A PPP2R3C ARMCX2 MEX3D TERT RNF20 KIF13B GPT2 CAPN1 RHOB AP5B1 KCNAB2 DLX5 TMEM201 ABHD14B DENND2B DACT1 NAXD PKIB TRIP10 PLCH2 PPP1R2 DYNLL1 OSBPL6 PLA2R1 SLC25A40 UBE2Q1 SLC25A12 GLB1 BBOX1 RPS26 NPAS2 SMIM3 TMEM135 CDCA7L TSKU SNRPD1 STEAP1B APMAP MCOLN1 CRAT CCDC146 HACL1 SLC19A2 GRB7 ACTA2 TPGS2 HACD4 GALNT18 STK10 FILIP1L PRSS12 LRRC8E COL5A1 SLC7A8 TMEM65 TXNDC5 ANPEP FJX1 DPAGT1 SIK2 SF3B2 DDX19B MEGF8 RECQL5 NOMO2 GREB1 NQO1 VWA1 CCDC90B BCS1L CBR4 RITA1 GPRIN1 RBM5 THOC6 POLL SMAP1 SLC25A38 S100PBP CPAP ZFTA UBE2E1 HOXA1 EMC3 LRP10 GPR161 EDEM2 TRIM45 GRB10 FUT8 TENM3 UNC13D PLCD3 PGPEP1 STARD7 LAMA1 CALHM2 TCF7 TRAK1 RARS2 VMA22 RAF1 FKBP9 ZMYM1 BTG1 DHX32 PSMD6 PTK6 NETO2 PLA2G4C ACTG1 VPS36 LRP3 ATRN CYTH1 CUEDC1 S100A14 NOA1 SLC38A5 KLHDC2 PPIP5K1 STARD5 MDGA1 DHCR24 KAZN CXCL17 IFITM2 CC2D1B NFE2L2 ZNF440 KIAA1671 STK11IP CLDN4 ZNF844 FAM53B BCO2 LRRC3 CERS4 TRIML2 ZNF488 COMT GJB6 RNF121 CDKN1B ZBTB43 GSTM3 ZDHHC13 AKR1C1 BLCAP ALDH4A1 CARMIL1 B3GNT8 KARS1 JAGN1 ITGA6 RASGRF1 DYNLL2 CMTM6 GPHRB UIMC1 TENT5B IMPDH2 SCG5 PDHB
Column: NIHMS1688779-supplement-Supplementary_Table_S4.xlsx-EMP_Day17_vs_PrEC-symbol
Caption: involved in RNA metabolism, cell death, proliferation, transcription, motility/wounding, and morphogenesis (Supplementary Fig. S1, **Table S4**)

Genes (21): PALMD FABP5 SLPI LYPD3 CCDC80 CPAP PRAC1 UBE2C CSTB CCNB1 ADGRF4 ANKRD22 SBSN PLK1 S100A8 CWH43 AXL PROSER2 CCBE1 NCF2 TMPRSS4
Column: NIHMS1688779-supplement-Supplementar_Table_S1.xlsx-Day_8_vs_Basal-symbol
Caption: genes involved in mitosis, epithelial differentiation, translation, cytoskeleton, and cell adhesion (Supplementary Fig. S1, **Table S1**)

Genes (59): FN1 AXL MYH14 CA2 BLNK TP53I11 ANKRD22 TJAP1 MMP2 ADGRF4 GLUL NCF2 HMMR SERPINB7 S100A8 PRAC1 CPAP CYB5A CTNNAL1 CSTB PROSER2 CCBE1 SPRR1A VSNL1 PALMD AURKA TFCP2L1 FABP5 MEX3A CDC20 SBSN LYPD3 NDRG4 CWH43 PLK1 CACNB1 FAM25A SLPI S100P CCNB1 LCN2 DMKN ANPEP BIRC5 CENPF A2ML1 DLK2 NEDD4L UBE2C ATP6V1G1 PRSS12 CDKN1A CLDN11 IGFBP6 TMPRSS4 TRAM2 GLT8D2 SDCBP2 PERP
Column: NIHMS1688779-supplement-Supplementar_Table_S1.xlsx-Day_11_vs_Basal-symbol
Caption: genes involved in mitosis, epithelial differentiation, translation, cytoskeleton, and cell adhesion (Supplementary Fig. S1, **Table S1**)

Paper: PMC10760404 (part 2 of 3)
